Source: Rummagene, which extracts columns of genes from supplementary tables. Genes are given as human symbols even where the study used another organism, and not in the table's order.

Genes (2106): A2M, ABCA1, ABCA5, ABCB1, ABCC3, ABCC6, ABCC9, ABCD3, ABCE1, ABCF1, ABCG2, ABHD14B, ABHD2, ABHD5, ABLIM1, ACAA1, ACADM, ACADVL, ACAP2, ACOT13, ACOT9, ACP1, ACSL1, ACSL3, ACSL4, ACSM2B, ACTG1, ADI1, ADIPOR1, ADIRF, ADK, ADPRS, ADSL, AEN, AFF4, AFM, AGFG1, AGO2, AGPAT3, AGPAT5, AGPS, AGT, AGTPBP1, AGXT, AHR, AHSG, AIP, AJUBA, AK3, AK4, AKAP12, AKIRIN2, AKR1A1, AKR1B15, AKR1C1, AKR1C2, AKR1C3, AKR1C4, AKR1D1, AKT1, AKT1S1, ALB, ALCAM, ALDH1B1, ALDH1L1, ALDH3A2, ALDH9A1, ALDOA, ALKBH5, ALKBH7, ALPK3, AMBP, AMD1, ANAPC11, ANAPC15, ANAPC5, ANG, ANGPTL3, ANGPTL8, ANKIB1, ANKRD1, ANKRD11, ANKRD13C, ANKRD17, ANKRD40, ANKRD50, ANO10, ANO6, ANP32B, ANPEP, ANTKMT, ANTXR2, ANXA2, ANXA5, ANXA6, AOPEP, AP1AR, AP2S1, AP3S1, APBB1IP, APBB2, APCS, APEX1, APLP2, APMAP, APOA1, APOA2, APOB, APOE, APOH, APOL1, APOL3, APP, APTX, AQP11, ARAP2, ARCN1, AREL1, ARF1, ARF4, ARFGAP3, ARFIP1, ARHGAP5, ARHGDIA, ARID5A, ARIH1, ARL14, ARL2BP, ARL5A, ARLN, ARPC1A, ARPC1B, ARPC2, ARPC5, ARPC5L, ARRB2, ARRDC3, ARRDC4, ASAH1, ASCC3, ASGR2, ASNSD1, ASPH, ATF4, ATF5, ATG101, ATG4A, ATMIN, ATOH8, ATP11A, ATP11B, ATP11C, ATP1B1, ATP2B4, ATP5F1C, ATP5F1D, ATP5F1E, ATP5IF1, ATP5MC1, ATP5MC3, ATP5ME, ATP5MF, ATP5MG, ATP5MJ, ATP5MK, ATP5PF, ATP5PO, ATP6V0E1, ATP6V1B2, ATP6V1C1, ATP6V1E1, ATP6V1F, ATP6V1G1, ATPAF1, ATXN1, ATXN1L, ATXN7, ATXN7L3B, AZGP1, AZI2, AZIN1, B2M, BABAM1, BACE1, BACH1, BAG1, BAG2, BAG3, BAG5, BAIAP2L1, BAZ1B, BAZ2A, BBOX1, BBX, BCAP29, BCAP31, BCAR1, BCCIP, BCKDHB, BCL2L1, BDP1, BECN1, BEND7, BEST1, BHLHE40, BHMT, BIRC2, BLOC1S1, BLOC1S2, BLTP1, BLTP2, BLVRB, BMP2, BMS1, BNIP3, BOLA1, BOLA3, BORCS5, BRD10, BRD2, BRI3, BRIX1, BRK1, BST2, BTBD1, BTF3, BTG1, BUD31, BYSL, BZW1, C14orf119, C18orf21, C19orf25, C19orf53, C1R, C1S, C1orf21, C2, C2orf72, C3, C6, C6orf62, C8A, C8G, C9orf78, CACUL1, CALD1, CALM1, CALM2, CALM3, CALR, CALU, CAMLG, CAMSAP1, CAMTA1, CANX, CAPG, CAPNS1, CAPRIN1, CARD19, CASC3, CASP10, CASP7, CAV1, CAV2, CAVIN1, CBR1, CBR3, CCAR1, CCDC117, CCDC12, CCDC124, CCDC137, CCDC152, CCDC167, CCDC25, CCDC69, CCL16, CCL20, CCN1, CCNK, CCNY, CCSER2, CCT3, CCT5, CCT6A, CCT7, CD151, CD276, CD2AP, CD40, CD44, CD47, CDC27, CDC34, CDC37, CDC37L1, CDC42, CDC42BPA, CDC50A, CDHR2, CDIP1, CDK12, CDK13, CDK4, CDK5RAP1, CDK6, CDKN1A, CDKN1B, CDR2, CDV3, CDYL, CEACAM1, CEBPG, CEBPZ, CENATAC, CENPV, CEP20, CEP57, CES1, CES2, CFAP97, CFH, CFI, CFL1, CFL2, CGGBP1, CHAMP1, CHCHD10, CHCHD2, CHCHD3, CHD1L, CHD2, CHEK2, CHMP1B, CHMP2A, CHMP3, CHRAC1, CHTF8, CHURC1, CIAO1, CIAO2B, CIB1, CIRBP, CISD2, CISD3, CKS2, CLDN1, CLIC1, CLIC4, CLIP1, CLK3, CLN5, CLNS1A, CLPP, CLPX, CLTA, CLU, CMC1, CMPK1, CNBP, CNEP1R1, CNN3, CNOT7, CNTLN, COA4, COA6, COA8, COMT, COPRS, COPS5, COPS9, COPZ1, COQ2, COX11, COX14, COX15, COX17, COX4I1, COX5A, COX5B, COX6A1, COX6B1, COX7B, COX7C, COXFA4, CP, CPB2, CPD, CPEB2, CPM, CPN2, CPS1, CPSF7, CREB3, CRK, CRYBG3, CSF1, CSNK1A1, CSNK1D, CSNK1G3, CSNK2A1, CSNK2A2, CSNK2B, CSRP1, CST3, CSTA, CTBP1, CTCF, CTDSP2, CTNNA1, CTNNAL1, CTNNBL1, CTPS1, CTR9, CTSA, CTSC, CTSD, CTSS, CTSZ, CUL1, CUL5, CUTA, CUTC, CWC15, CX3CL1, CXCL10, CXCL8, CYB5A, CYB5B, CYC1, CYCS, CYP1A2, CYP2A6, CYP2B6, CYP2C19, CYP2C8, CYP2C9, CYP2E1, CYP3A4, CYP4A11, CYP4F11, CYP4V2, CYP8B1, CYSTM1, D2HGDH, DAAM1, DAG1, DALRD3, DAP, DAPK3, DAXX, DAZAP2, DBI, DBNDD1, DCAF12, DCAF6, DCTN2, DCUN1D5, DCXR, DDIT3, DDO, DDX10, DDX18, DDX19A, DDX21, DDX49, DDX50, DDX60, DECR2, DEF8, DENND10, DEPP1, DERA, DESI1, DGAT2, DHCR24, DHRS3, DHRS4, DHRS7, DHX15, DHX30, DHX36, DHX58, DHX9, DIMT1, DIO1, DKC1, DLAT, DLGAP4, DMGDH, DMTN, DNAJB2, DNAJB9, DNAJC2, DNAJC25, DNAJC3, DNAJC30, DNAJC7, DNTTIP2, DOK4, DPH2, DPH3, DPM2, DPY19L4, DPY30, DR1, DRAP1, DRG2, DSP, DSTN, DUS1L, DUSP10, DUSP14, DUSP16, DUSP23, DUSP3, DUSP6, DYNLL1, DYNLL2, DYNLRB1, DYNLT1, DYNLT3, DYRK2, EAF1, ECI2, EDF1, EEF1A1, EGFR, EGLN1, EGR1, EHD1, EID1, EIF1, EIF2A, EIF2B4, EIF3F, EIF3G, EIF3I, EIF3J, EIF3K, EIF3L, EIF3M, EIF4B, EIF4E2, EIF4EBP1, EIF4EBP2, EIF5, EIF5A, EIF6, ELF1, ELL2, ELMOD2, ELOA, ELOB, ELOC, ELOF1, ELOVL2, ELP5, EMC10, EMC6, EMC8, EMD, EML4, ENAH, ENO1, ENPEP, ENSA, ENTR1, EP300, EPAS1, EPHX1, EPS15, ERGIC3, ERH, ERLIN2, ERRFI1, ESCO1, ESD, ESRP2, ETF1, ETNK2, EXOC2, EXOSC1, EXOSC10, EXOSC2, EXPH5, F12, F13B, F2, F5, FABP1, FADD, FADS1, FADS2, FAIM, FAM107B, FAM111A, FAM114A1, FAM120AOS, FAM13A, FAM162A, FAM241A, FAM50A, FAM53C, FAM91A1, FARSA, FAS, FASTKD1, FASTKD5, FAT1, FAU, FBXL15, FBXL3, FBXO2, FBXO25, FBXO33, FBXW11, FBXW2, FBXW5, FBXW7, FDPS, FDXR, FEM1C, FGA, FGB, FGD5, FGF2, FGFR4, FGG, FGGY, FGL1, FIS1, FKBP1A, FKBP2, FKBP3, FKBP4, FLNA, FMO3, FMO5, FN1, FNBP1, FNBP1L, FNBP4, FNDC3B, FNDC4, FOXA1, FOXA2, FOXN2, FOXP1, FSTL1, FTCD, FTH1, FTL, FUBP1, FUNDC2, FUS, FXR1, FYB2, FYTTD1, G0S2, G3BP2, G6PC1, GABARAPL2, GADD45A, GADD45B, GADD45G, GALM, GALNT2, GAPDH, GAR1, GATAD1, GATAD2A, GATC, GBE1, GBP1, GBP4, GC, GCFC2, GCLC, GCLM, GEMIN6, GFM1, GGCX, GHITM, GHR, GIPC2, GJB1, GLDC, GLO1, GLRX2, GLRX5, GLS, GLTP, GLTPD2, GM2A, GMFB, GMPR2, GNA13, GNAS, GNB1, GNB2, GNG12, GNL1, GNL3, GNL3L, GNMT, GNPDA1, GNPNAT1, GNS, GOLGA2, GOLGA5, GOLGB1, GOLIM4, GOLM1, GOLM2, GOLPH3, GORASP1, GOT2, GPATCH2L, GPATCH4, GPBP1, GPRC5C, GPX1, GPX4, GRSF1, GSK3B, GSKIP, GSN, GSPT1, GSPT2, GSTA1, GSTT1, GTF2A1, GTF2H1, GTF2H3, GTF3A, GTF3C5, GTF3C6, GTPBP4, GUK1, GUSB, H1-0, H1-10, H1-4, H2BC12, H2BC21, H2BC5, H3-3B, HAAO, HABP2, HACD3, HACL1, HADHB, HAL, HAPSTR1, HAX1, HDGF, HEBP1, HEBP2, HERC5, HERC6, HERPUD1, HES6, HEXA, HEXB, HEXIM1, HIGD1A, HINT1, HINT2, HIPK1, HIPK3, HIVEP2, HM13, HMG20B, HMGA1, HMGB3, HNRNPA0, HNRNPAB, HNRNPC, HNRNPD, HNRNPF, HNRNPK, HNRNPU, HNRNPUL1, HP, HPGD, HPR, HPS1, HPX, HRAS, HSBP1, HSBP1L1, HSD11B1, HSD17B11, HSD17B12, HSD17B2, HSD17B6, HSD3B7, HSF1, HSP90AB1, HSPA4L, HSPA9, HSPB1, HSPB8, HSPD1, HSPE1, HTATSF1, HYI, HYOU1, IAH1, IBTK, IDH3B, IDI1, IFI35, IFI6, IFIH1, IFIT2, IFIT3, IFNAR2, IFNGR1, IFRD1, IFT80, IGF2, IGFBP2, IGFBP4, IK, IL17RB, IL32, IL6ST, ILF2, ILRUN, IMP3, IMP4, IMPDH2, INHBA, INPP1, INSR, INTS12, INTS8, IP6K2, IPO5, IPO7, IQGAP2, IRAK1, IRF2BP2, ISG20L2, ITGA6, ITGA7, ITGAV, ITGB1, ITGB1BP1, ITGB3, ITGB5, ITIH1, ITIH2, ITM2B, ITM2C, ITPR2, ITPRID2, ITPRIPL2, JMJD1C, JPT1, JSRP1, JTB, JUN, JUNB, KARS1, KAT2B, KAT6A, KCMF1, KCTD20, KDELR2, KHDRBS3, KHK, KHNYN, KIAA0319L, KIAA0930, KIAA1217, KIF1B, KIF2A, KIF5B, KIN, KLB, KLF10, KLF11, KLF6, KLHDC2, KLHDC3, KLHL42, KLHL5, KLHL9, KMT2A, KMT2E, KNG1, KNOP1, KPNA1, KPNA2, KPNA3, KRT10, KRT18, KXD1, LACTB, LAD1, LAMB3, LAMC1, LAMC2, LAMP1, LAMTOR1, LAMTOR4, LARP1B, LARP4B, LARP6, LASP1, LBP, LBR, LCOR, LDLR, LEAP2, LEPR, LEPROT, LGALS1, LGMN, LIMD1, LIPA, LITAF, LMAN1, LMAN2, LMBRD2, LMNA, LONP2, LPGAT1, LRG1, LRP10, LRRC42, LRRC47, LRRC58, LRRC75A, LRRFIP1, LRRFIP2, LSG1, LSM1, LSM14A, LSM4, LSR, LTAP1, LTV1, LYAR, LYRM1, LYRM2, LZIC, MACF1, MACO1, MAFG, MAGI3, MAK16, MAN1B1, MANBAL, MANEA, MAOB, MAP1LC3B, MAP3K14, MAP4K5, MAPK1IP1L, MAPK6, MAPKAP1, MAPKAPK2, MAPRE1, MARCKS, MARF1, MARK3, MARVELD2, MASP2, MATN2, MBD4, MBNL2, MBNL3, MBTPS2, MCL1, MCM4, MCTS1, MDH1, MEA1, MEAF6, MED10, MED29, MED8, MED9, MEF2A, MET, METAP1, METAP2, METTL26, MFAP1, MFF, MFN1, MFN2, MGA, MGAT4B, MGLL, MIB1, MICALL1, MICOS13, MIEN1, MKNK2, MLF2, MLST8, MMADHC, MME, MMP24, MMUT, MOB1B, MOGAT2, MORF4L1, MORF4L2, MPC1, MPC2, MPDZ, MPG, MPHOSPH10, MRFAP1, MRFAP1L1, MRM2, MRNIP, MRPL13, MRPL14, MRPL16, MRPL19, MRPL21, MRPL22, MRPL3, MRPL33, MRPL4, MRPL40, MRPL41, MRPL50, MRPL54, MRPL57, MRPL9, MRPS10, MRPS11, MRPS12, MRPS15, MRPS16, MRPS18A, MRPS18B, MRPS2, MRPS21, MRPS22, MRPS23, MRPS25, MRPS26, MRPS35, MRPS7, MRTFA, MSANTD3, MSL1, MSMO1, MSN, MSRB2, MT-ATP6, MT-ATP8, MT-CO1, MT-CO2, MT-CO3, MT-CYB, MT-ND1, MT-ND2, MT-ND3, MT-ND4, MT-ND4L, MT-ND5, MT-ND6, MT1E, MT1F, MT1M, MT1X, MTAP, MTCH1, MTCH2, MTDH, MTIF2, MTM1, MTMR10, MTNAP1, MTPN, MTSS1, MTTP, MTUS1, MUL1, MUS81, MVD, MYG1, MYL12A, MYL12B, MYL6, MYO1C, MYO5B, MYO9A, MZT2A, N4BP2L2, NAA10, NAA50, NABP2, NACA, NACC2, NAE1, NARS1, NAT8, NCBP2, NCKAP1, NCOA2, NCOA3, NCOA4, NDC1, NDST1, NDUFA12, NDUFA13, NDUFA8, NDUFAF8, NDUFB10, NDUFB2, NDUFB3, NDUFB7, NDUFC1, NDUFV3, NECTIN2, NEDD8, NEDD9, NEK7, NELFCD, NELFE, NET1, NEU1, NFE2L1, NFIA, NFKB1, NFX1, NHERF1, NHERF2, NHLRC2, NIBAN2, NID1, NINJ1, NIPSNAP1, NIT2, NKIRAS2, NKTR, NLRX1, NME1, NME4, NMNAT1, NNMT, NNT, NOB1, NOL8, NOLC1, NOP10, NOP16, NOP56, NOP9, NOTCH2, NQO1, NR1D2, NR2F2, NRAS, NRBF2, NRP1, NSD1, NSDHL, NSFL1C, NT5C, NT5E, NTAN1, NUBP2, NUCLEOLIN, NUDCD1, NUDT16, NUDT19, NUDT5, NUMA1, NUP50, NUP58, NUP62, NUTF2, OASL, OAZ1, OCIAD2, ODC1, OGFOD1, OGG1, ORM1, ORM2, OS9, OSBPL11, OSER1, OSGIN1, OST4, OTUB1, OTUD5, OTULIN, OXA1L, OXSR1, P4HB, PA2G4, PABPC1, PAF1, PAFAH1B1, PAFAH1B2, PAIP2, PAK1, PAK1IP1, PALLD, PAPOLA, PAPSS2, PARD6B, PARP1, PBRM1, PCBD1, PCBP1, PCGF5, PCYOX1, PDCD10, PDCD2, PDCD4, PDCD5, PDE12, PDIA3, PDIA6, PDLIM1, PDLIM7, PDRG1, PDS5A, PDSS2, PEA15, PEBP1, PER2, PEX26, PFDN2, PFDN4, PFDN5, PFKP, PFN1, PGAM1, PGCKA1, PHACTR2, PHB1, PHB2, PHF5A, PHPT1, PIAS1, PIGR, PIK3AP1, PIK3C2A, PIK3R1, PINX1, PIPOX, PITHD1, PITPNA, PKD1, PLA2G12A, PLA2G2A, PLA2G4C, PLAAT2, PLEKHA3, PLEKHA4, PLEKHB2, PLEKHJ1, PLG, PLIN2, PLK2, PLOD2, PLPBP, PLRG1, PLXNA2, PLXNB2, PNMA1, PNO1, PNPLA8, PNRC1, POGK, POLD2, POLDIP2, POLE4, POLR1D, POLR1F, POLR1G, POLR2F, POLR2G, POLR2H, POLR2K, POLR2L, POLR3E, PON2, POP7, POR, PPA2, PPDPF, PPFIBP1, PPHLN1, PPIB, PPIE, PPIG, PPP1R10, PPP1R14B, PPP1R1A, PPP1R3B, PPP1R3C, PPP2CA, PPP2CB, PPP2R2A, PPP4C, PPP4R2, PPTC7, PQBP1, PRDM2, PRDX1, PRDX4, PRDX5, PRDX6, PRELID1, PRELID3B, PREPL, PRG4, PRKAA2, PRKAB2, PRKAG2, PRKCSH, PROC, PROS1, PROSER2, PROX1, PRPF3, PRPF31, PRPF40A, PRR13, PRR14L, PRRC1, PRSS23, PSAT1, PSENEN, PSMA3, PSMA7, PSMB1, PSMB2, PSMB3, PSMB6, PSMC4, PSMD4, PSMD5, PSMD8, PSME1, PSME3, PSME4, PSMG1, PSMG2, PSMG3, PTAR1, PTBP1, PTER, PTGR1, PTOV1, PTP4A1, PTP4A2, PTPN11, PTPRD, PTPRF, PTRH2, PUM1, PURB, PVR, PXDC1, PXMP2, PYM1, PYURF, QDPR, QKI, QRSL1, R3HCC1, R3HCC1L, R3HDM4, RAB10, RAB11FIP1, RAB13, RAB18, RAB22A, RAB2A, RAB30, RAB32, RAB35, RAB3B, RAB3GAP2, RAB4A, RAB5A, RAB5C, RAB5IF, RAB6A, RAB7A, RAB8A, RAB9A, RABAC1, RABGGTB, RAC1, RACK1, RAD23A, RAD23B, RAE1, RALA, RALBP1, RAN, RANBP6, RANGAP1, RAP1A, RAP1GDS1, RAP2A, RAP2C, RAPH1, RARS1, RASD1, RASSF1, RASSF6, RB1CC1, RBBP6, RBBP8, RBCK1, RBM12, RBM17, RBM18, RBM22, RBM25, RBM26, RBM27, RBM33, RBM43, RBP4, RCAN1, RCC1, RCN1, RCOR1, RDH11, REEP5, RESF1, REST, REXO2, REXO4, RFTN1, RHEB, RHO, RHOA, RHOB, RHOC, RHOD, RHOQ, RHOU, RIC8A, RIF1, RIGI, RIOK3, RIPK2, RIT1, RLIM, RMDN1, RMND5A, RNF10, RNF11, RNF130, RNF141, RNF144B, RNF152, RNF167, RNF187, RNF213, RNF34, RNF40, RNF5, RNF6, RNF7, RNH1, RNMT, RNPS1, RO60, ROCK1, RP1, RPF1, RPL11, RPL12, RPL13, RPL13A, RPL14, RPL15, RPL18, RPL19, RPL22, RPL22L1, RPL23, RPL23A, RPL24, RPL26, RPL27, RPL27A, RPL28, RPL29, RPL3, RPL30, RPL31, RPL32, RPL34, RPL35, RPL35A, RPL36, RPL36AL, RPL37, RPL37A, RPL38, RPL4, RPL5, RPL6, RPL7A, RPL7L1, RPL8, RPL9, RPLP0, RPLP1, RPLP2, RPN1, RPN2, RPP14, RPP25, RPS10, RPS11, RPS12, RPS13, RPS14, RPS15, RPS15A, RPS16, RPS18, RPS19, RPS19BP1, RPS2, RPS20, RPS21, RPS23, RPS24, RPS25, RPS27A, RPS27L, RPS28, RPS3, RPS4X, RPS4Y1, RPS5, RPS6, RPS7, RPS8, RRAGA, RRAS, RRBP1, RRM2B, RRP15, RRP1B, RRP8, RRS1, RSAD2, RSL1D1, RSL24D1, RSRC2, RTCB, RTF1, RTKN, RTN4, RTP3, RTRAF, RXRA, RYBP, S100A10, S100A13, S100A14, S100A16, SAA1, SAA2, SAA4, SACS, SAMD9, SAP30BP, SAR1A, SART3, SASH1, SAT1, SBDS, SC5D, SCAF11, SCAND1, SCARB1, SCARB2, SCOC, SCP2, SDC2, SDC4, SDCBP, SDHB, SDHC, SEC23IP, SEC61A1, SECISBP2, SEH1L, SEL1L, SELENOK, SELENOP, SELENOS, SELENOW, SEPTIN6, SERF2, SERINC1, SERINC2, SERPINA1, SERPINA10, SERPINA4, SERPINB1, SERPINB8, SERPINC1, SERPIND1, SERPINF2, SERPING1, SESN2, SESN3, SET, SETD3, SETD7, SETX, SF1, SF3B2, SF3B5, SF3B6, SFPQ, SGPL1, SGTA, SGTB, SH3BGRL2, SH3BGRL3, SH3BP4, SH3D19, SH3GLB1, SH3KBP1, SIKE1, SIL1, SIN3A, SIPA1L1, SLBP, SLC12A7, SLC15A3, SLC16A1, SLC17A3, SLC17A5, SLC1A1, SLC22A1, SLC22A9, SLC25A1, SLC25A13, SLC25A3, SLC25A39, SLC25A46, SLC25A6, SLC27A2, SLC2A2, SLC2A4RG, SLC30A1, SLC33A1, SLC35A3, SLC35B4, SLC35C1, SLC35H1, SLC38A10, SLC38A2, SLC38A4, SLC39A14, SLC39A3, SLC3A1, SLC40A1, SLC41A2, SLC44A1, SLC51B, SLC67A1, SLCO1B1, SLFN5, SLIRP, SLK, SLPI, SLX9, SMAD2, SMAD4, SMAD5, SMARCA4, SMCHD1, SMDT1, SMG5, SMG7, SMIM12, SMIM13, SMIM15, SMIM20, SMURF1, SMYD2, SNAP23, SNAP29, SNAPC5, SNRPB, SNRPB2, SNRPD3, SNRPE, SNRPF, SNU13, SNX10, SNX13, SNX18, SNX2, SNX8, SOCS4, SOD1, SORBS1, SOS1, SOWAHC, SOX4, SOX6, SP110, SPAST, SPCS3, SPEN, SPG11, SPOPL, SPPL2A, SPTY2D1, SQOR, SQSTM1, SRA1, SREBF2, SRI, SRM, SRP14, SRP72, SRP9, SRRD, SRSF2, SRSF3, SRSF5, SSB, SSNA1, SSR1, SSR2, SSR3, SSRP1, SSU72, SSX2IP, ST6GAL1, STAG1, STAG2, STAP2, STARD10, STEAP3, STK25, STK38L, STK4, STMP1, STOM, STOML2, STRADB, STRAP, STS, STT3B, STUB1, STX12, STX3, STXBP4, STYX, SUB1, SUGT1, SULT2A1, SUMF1, SUMO3, SUPT5H, SUPT7L, SURF1, SURF4, SURF6, SVIP, SYAP1, SYNCRIP, SYNPO, SYPL1, SZRD1, TAB2, TACO1, TAF10, TAF13, TAF1D, TAF3, TAF7, TAF9, TAGLN2, TALDO1, TAOK1, TAOK3, TAP1, TARS1, TASOR2, TBC1D1, TBCA, TBCB, TBL1X, TBL1XR1, TBX15, TCIM, TCTA, TCTN3, TDG, TDO2, TEAD1, TENT5A, TERF2IP, TF, TFAM, TFDP2, TFE3, TFRC, TGFBI, TGFBR2, TGS1, THBS1, THOC2, THRAP3, THRSP, THUMPD1, TIMCC, TIMM10, TIMM10B, TIMM13, TIMM23, TIMMDC1, TIPRL, TJP1, TLE5, TLK1, TM4SF4, TM9SF3, TMA7, TMBIM6, TMED5, TMED9, TMEM106B, TMEM123, TMEM127, TMEM140, TMEM141, TMEM14B, TMEM176B, TMEM203, TMEM245, TMEM263, TMEM33, TMEM37, TMEM41B, TMEM45A, TMEM70, TMSB10, TMSB4X, TMT1A, TNFAIP1, TNFAIP3, TNFAIP8, TNFRSF21, TNFSF10, TNKS2, TNPO3, TNRC6A, TOMM22, TOMM40, TOP1, TOP2B, TOPBP1, TOPORS, TOX4, TP53BP2, TPCN1, TPD52L2, TPGS2, TPI1, TPM3, TPM4, TPMT, TPP1, TPT1, TRAF4, TRAPPC1, TRAPPC13, TRAPPC2L, TRAPPC3, TRAPPC4, TRAPPC6B, TRAPPC8, TRIB3, TRIM14, TRIM21, TRIM27, TRIM28, TRIM33, TRIM35, TRIM44, TRIM5, TRIM55, TRIM69, TRIR, TRMT10C, TRMT112, TRMT6, TRPC4AP, TSC22D1, TSG101, TSKU, TSN, TSPAN17, TSPAN4, TSPAN7, TSPAN9, TSPO, TSSC4, TST, TTC17, TTL, TTLL12, TTR, TUBA1C, TUBA4A, TUBB, TUBB2A, TUBB4B, TUBG1, TUG1, TUT1, TUT7, TXLNG, TXN, TXN2, TXNDC17, TXNL4B, TXNRD1, UBA1, UBA5, UBA52, UBE2A, UBE2B, UBE2D3, UBE2E3, UBE2G2, UBE2J1, UBE2J2, UBE2L3, UBE2N, UBE2R2, UBE2V2, UBE2Z, UBL4A, UBLCP1, UBN1, UBR3, UBTD2, UBTF, UBXN1, UBXN2A, UBXN6, UCHL3, UFC1, UGDH, UGGT1, UGGT2, UGP2, UGT2B15, UGT2B17, UGT2B4, UGT2B7, UGT3A1, UNC13B, UPF3A, UPP1, UQCC2, UQCR10, UQCRB, UQCRC2, UQCRFS1, UQCRH, USB1, USF2, USP10, USP11, USP12, USP14, USP15, USP16, USP25, USP34, USP47, USP53, UTP11, UTP3, UTP4, VAMP8, VARS1, VASP, VCP, VDAC1, VDAC2, VEZF1, VGLL4, VIM, VMA21, VMP1, VPS13B, VPS25, VPS26A, VPS26C, VPS37A, VSIG10, VTI1B, VTN, WAC, WARS1, WASHC4, WASL, WBP11, WDR1, WDR20, WDR26, WDR3, WDR41, WDR43, WDR44, WDR45B, WDR48, WDR5, WDR55, WDR72, WDR75, WDR82, WDR83OS, WEE1, WIPF2, WSB1, WSB2, WTAP, XRN1, YAE1, YARS1, YBX1, YBX3, YDJC, YES1, YIPF4, YME1L1, YOD1, YRDC, YTHDF1, YTHDF2, YWHAE, YWHAG, YWHAH, YWHAZ, YY1, ZBED5, ZBTB10, ZBTB21, ZBTB33, ZBTB38, ZBTB44, ZC3H11A, ZC3H13, ZC3H15, ZC3H18, ZC3HAV1, ZCRB1, ZDHHC3, ZDHHC4, ZDHHC6, ZDHHC9, ZFAND2A, ZFAND2B, ZFAND5, ZFC3H1, ZFX, ZMAT3, ZMPSTE24, ZMYND11, ZNF106, ZNF121, ZNF146, ZNF148, ZNF318, ZNF37A, ZNF480, ZNF507, ZNF644, ZNF655, ZNF664, ZNF800, ZNHIT1, ZNHIT2, ZNRD2, ZPR1
Column: NIHMS2083125-supplement-Table_S5.xls-Infected_vs_NonInfected_d1-Gene

Paper: PMC12285726 (part 3 of 6)
